Paper: PMC13677950
Source: Rummagene, which extracts columns of genes from supplementary tables. Genes are given as human symbols even where the study used another organism, and not in the table's order.

Column: mmc2.pdf-4-Unnamed_12
Genes (7): CDH1, CDH2, ZEB1, ZEB2, NFKBIA, TWIST2, SNAI1
